Paper: PMC8220065
Source: Rummagene, which extracts columns of genes from supplementary tables. Genes are given as human symbols even where the study used another organism, and not in the table's order.

Column: fendo-12-656641.nxml--Variable
Caption: ESS (P ≤ 0.05); their OR values are 1.001, 0.994, and 0.931, respectively (see **Table 3**)  Multivariate Logistic regression analysis of ESS influencing factorsBNPAPTTHGBPLTCREAALBFT4SBPDBP
Genes (5): ALB CYGB DBP NAAA NPPB
